Paper: PMC6026698
Source: Rummagene, which extracts columns of genes from supplementary tables. Genes are given as human symbols even where the study used another organism, and not in the table's order.

Column: FEB4-8-1093-s003.xlsx-island_table-genes
Caption: significant DEGs were obtained, consisting of 1017 upregulated genes and 177 downregulated genes (Table **S3**)  Table S3. List of 1194 differentially expressed genes (DEGs)  Click here for additional data file
Genes (222): ACTG1, ADAM32, ADCY5, AKR1B1, ALX3, AMER2, ANKMY1, ANKRD45, APC2, ASCL2, B4GALNT1, BMP4, BNC1, BOLL, CA3, CBLN1, CCDC181, CD164L2, CDC42EP5, CDH4, CDKL2, CDYL, CELF2, CELF5, CFAP100, CHST10, CHST2, CIDEA, CLDN10, CLDN11, CLDN5, CLEC14A, CMTM2, CNTNAP2, COL20A1, CRACDL, CRMP1, CSRP1, CTHRC1, CXXC5, CYGB, DCAF12L1, DCC, DGKE, DKK3, DLX5, DMRTA2, DNAH10, DNAJA4, DNM3, DPP6, DRC1, DRD4, DRD5, DSC3, EFNB2, EMX1, ENTPD3, EPHX3, EVX2, EYA4, FABP5, FAIM2, FAR1, FBXO39, FCHSD1, FGF19, FOXC1, FOXE3, FOXG1, FOXI3, GALC, GAREM2, GDAP1L1, GFI1, GJA3, GLB1L2, GMDS, GPRASP1, GRHL2, GRM6, H2BC18, H2BC26, H4C6, HOXA10, HOXA9, HOXD11, HOXD8, HOXD9, IDUA, IGF1R, ILDR2, INA, INSC, IRF4, IRX3, IRX4, IRX5, ISLR2, ITGAE, KATNAL2, KCNA3, KCNK12, KCNK9, KCNQ2, KLF8, LDHB, LIME1, LPAR2, LRRN1, M1AP, MARCHF11, MAST1, MAZ, MCOLN2, MEIOB, MIXL1, MTMR7, NEFH, NETO1, NHSL3, NKAPL, NKX2-4, NKX3-2, NKX6-2, NPR3, NPTX2, NPY, NR2E1, NRIP3, NRP2, OLIG3, OSR2, OTX1, OVOL1, P4HA3, PACS2, PAX6, PCDH8, PCSK1, PDLIM4, PIK3R5, POPDC1, POU3F1, POU3F3, POU4F1, PPP1R14A, PPP1R36, PRDM14, PRKAR1B, PRKCZ, PROM1, PRRT1, RALYL, RASSF10, RBFOX3, RGS17, RGS22, RIMS2, RNF135, RSPH9, RTN4RL1, RUNX3, SATB2, SCRN1, SCRT1, SEPTIN9, SHISA3, SHROOM4, SIM1, SIX2, SIX3, SKOR1, SLC10A4, SMPD3, SNAP91, SNTG2, SNX31, SOX1, SPAG6, SPINT2, SPMIP8, ST8SIA3, SUSD4, TAC1, TACC2, TACSTD2, TAFA1, TAMALIN, TBX15, TFAP2A, THAP4, TLX1, TLX2, TLX3, TMEM121B, TMEM240, TOX2, TRIL, TRIM58, TRIM72, USP44, VASH2, VIPR2, WNT2B, WNT3A, WRAP73, ZBTB8B, ZFP3, ZFP64, ZIC2, ZIC4, ZIC5, ZNF135, ZNF154, ZNF177, ZNF518B, ZNF577, ZNF660, ZNF695, ZNF783, ZSCAN1

Column: FEB4-8-1093-s001.xlsx-filter_table-Gene
Caption: we obtained 6510 DMCs totally, including 3903 hypermethylated and 2607 hypomethylated CpG sites (Table **S1**)  Table S1. List of 6510 differentially DNA‐methylated CpG sites (DMCs)  Click here for additional data file
Genes (1933): A4GALT, AARD, ABHD12B, ABHD3, ABI3BP, ABR, ACACB, ACAN, ACSL5, ACTA1, ACTG1, ACTL6B, ACTN2, ACTN3, ACVRL1, ADAM12, ADAM32, ADAM33, ADAM8, ADAMTS12, ADAMTS2, ADAMTS20, ADARB2, ADCY1, ADCY2, ADCY5, ADGRA1, ADGRB1, ADGRE2, ADGRE3, ADGRG2, ADGRL3, ADGRL4, ADGRV1, ADM2, ADRA1A, ADRA1B, ADRA1D, ADRA2C, ADRB3, AEBP1, AFAP1, AGAP1, AGBL1, AGBL4, AHDC1, AHRR, AJAP1, AKAP7, AKAP8L, AKR1B1, AKT3, ALDH1A2, ALDH1A3, ALDH1L2, ALDH3A1, ALK, ALOX12, ALX1, ALX3, AMER2, AMH, AMIGO2, AMN, AMPD3, AMPH, AMZ1, ANGPT1, ANK1, ANK2, ANKLE1, ANKMY1, ANKRD13B, ANKRD29, ANKRD34B, ANKRD45, ANKRD46, ANKRD53, ANKS1A, ANKS1B, ANO2, ANO3, ANXA2, AP3B2, APBA2, APBB1, APBB2, APC, APC2, APLP1, APMAP, ARHGAP10, ARHGAP25, ARHGAP31, ARHGAP6, ARHGDIB, ARHGEF2, ARHGEF25, ARHGEF3, ARL10, ARL5C, ARL9, ARMCX2, ARMCX4, ARPC1B, ARSF, ASAP2, ASB2, ASCL2, ASCL4, ASIC2, ASIC3, ASIC4, ASPHD2, ASPNAT, ASTN1, ATCAY, ATF3, ATG9B, ATL1, ATP10A, ATP2A1, ATP2B4, ATP4A, ATP6V1B2, ATP8A2, AURKB, AVP, B3GALNT1, B3GALT4, B3GNT7, B3GNT9, B4GALNT1, B4GALNT3, B4GALT5, BARHL1, BARHL2, BASP1, BCAN, BCAT1, BCL11B, BDNF, BEND4, BEST4, BICDL1, BICDL2, BLK, BMP2, BMP4, BMP8A, BMP8B, BNC1, BNIP3, BOLL, BPIFA1, BRINP2, BRINP3, BRS3, BST1, BTN1A1, BTNL2, BTNL9, C10orf53, C10orf90, C12orf42, C12orf56, C16orf82, C1QL1, C1QL2, C1QL3, C1QTNF4, C1orf105, C1orf115, C1orf35, C1orf94, C2CD4B, C2orf81, C3orf62, C4orf50, C5orf52, C6orf132, C6orf47, C8orf34, CA10, CA3, CA5B, CABCOCO1, CABYR, CACNA1A, CACNA1B, CACNA1C, CACNA1D, CACNA1E, CACNA2D3, CACNA2D4, CACNG5, CACNG7, CACNG8, CADPS, CALB2, CALN1, CALR, CALY, CAMKV, CAMTA1, CAPN14, CASP14, CATSPERG, CAVIN1, CBFA2T3, CBLN1, CBLN2, CBLN4, CBX5, CCDC102B, CCDC177, CCDC181, CCDC47, CCDC60, CCDC61, CCDC8, CCDC80, CCDC81, CCK, CCL8, CCNA1, CCNJ, CCR2, CCSER1, CD163L1, CD164L2, CD1B, CD1C, CD1E, CD200R1, CD276, CD300E, CD33, CD38, CD40LG, CD53, CD5L, CD68, CD72, CD81, CD8A, CD93, CDC42BPB, CDC42EP5, CDCP1, CDH12, CDH15, CDH18, CDH20, CDH22, CDH23, CDH3, CDH4, CDH5, CDHR1, CDK6, CDKL2, CDKN2A, CDYL, CEACAM21, CELF2, CELF3, CELF4, CELF5, CELF6, CELSR1, CELSR3, CEP135, CES4A, CFAP100, CFAP161, CFAP45, CFAP58, CFAP90, CFTR, CHCHD4, CHCT1, CHD3, CHD5, CHGA, CHL1, CHRM2, CHRNB2, CHRNB4, CHST10, CHST11, CHST2, CHST8, CIDEA, CILP2, CIMIP1, CLCN1, CLCNKA, CLDN10, CLDN11, CLDN17, CLDN5, CLDN6, CLEC11A, CLEC14A, CLEC2L, CLEC3B, CLIC1, CLIP4, CLNK, CLSTN2, CLVS1, CLXN, CMTM2, CNGA3, CNIH3, CNPY1, CNR2, CNRIP1, CNTN5, CNTN6, CNTNAP2, CNTNAP5, COL11A2, COL13A1, COL16A1, COL18A1, COL1A1, COL20A1, COL21A1, COL23A1, COL25A1, COL28A1, COL2A1, COL4A1, COL4A2, COL5A1, COL6A5, COL7A1, COL9A2, COMP, CORO2B, COTL1, COX6B2, CPAMD8, CPEB1, CPLX1, CPLX2, CPNE2, CPNE4, CPNE9, CPO, CPXCR1, CPXM1, CR1L, CRABP1, CRACDL, CRACR2A, CRH, CRHR1, CRHR2, CRMP1, CRTAC1, CRTAM, CRYBG2, CRYGD, CRYM, CSF2, CSMD2, CSRP1, CST7, CTHRC1, CTNNA2, CTSG, CUBN, CUL9, CUX1, CXCR2, CXCR4, CXXC5, CYB5R2, CYGB, CYP11B1, CYP19A1, CYP24A1, CYP26A1, CYP26C1, CYP2A13, CYP4F22, CYSLTR1, CYTH2, CYTIP, DAAM2, DAB2IP, DBX1, DCAF12L1, DCAF4L2, DCC, DCD, DCDC2, DCHS2, DEFB116, DEFB118, DEFB119, DEFB121, DEFB125, DES, DEUP1, DGKE, DGKG, DGKI, DHDDS, DHRS3, DKK2, DKK3, DLC1, DLEC1, DLEU7, DLG2, DLGAP2, DLGAP3, DLK1, DLX1, DLX5, DMC1, DMRT3, DMRTA2, DNAAF3, DNAH10, DNAI2, DNAI3, DNAJA4, DNAJB13, DNAJC6, DNER, DNM3, DNMT1, DOC2A, DOCK2, DPP3, DPP6, DPYSL4, DRC1, DRC10, DRC11, DRC2, DRC5, DRD2, DRD4, DRD5, DRGX, DSC3, DSCAM, DUOX2, DUOXA2, DUXA, DYSF, E2F6, E2F8, EBF1, EBF2, EBF3, EBF4, ECEL1, ECRG4, EEF1A2, EFCC1, EFHD1, EFNA5, EFNB2, EGF, EGFL6, EGR2, EGR3, EHBP1L1, EHD1, EIF4E, ELAVL4, ELF1, ELF4, ELFN2, ELSPBP1, EMCN, EMILIN2, EMX1, EN2, ENDOD1, ENPP2, ENTPD1, ENTPD3, ENTPD8, ENTREP2, EOMES, EPB41L3, EPCAM, EPHA10, EPHA4, EPHA6, EPHA8, EPHB1, EPHX3, EPHX4, EPPIN, ERC2, ERG, ESM1, ESRRB, ESRRG, EVX1, EVX2, EYA4, F2R, FAAP100, FABP5, FABP6, FAIM2, FAM110A, FAM13A, FAM163A, FAM181B, FAM184B, FAM216B, FAM43A, FAM53A, FAM78A, FAM89A, FAR1, FARP2, FAT3, FBLL1, FBLN2, FBN2, FBRSL1, FBXL2, FBXL7, FBXO17, FBXO32, FBXO39, FBXO47, FCAR, FCGBP, FCHSD1, FCRL1, FCRL3, FCRL4, FES, FEZF1, FEZF2, FFAR2, FGF1, FGF12, FGF19, FGF3, FGF6, FGF8, FGF9, FHIP1A, FHL3, FIBCD1, FLNC, FLOT1, FLT4, FMN2, FNDC1, FNDC11, FOXB1, FOXC1, FOXC2, FOXD3, FOXD4, FOXD4L1, FOXE1, FOXE3, FOXG1, FOXI2, FOXI3, FOXL2, FOXRED2, FPR1, FPR2, FPR3, FRAS1, FRMD4A, FRMD4B, FRMPD4, FRRS1L, FRZB, FSCN1, FSCN2, FSD1, FUT1, FUT2, FZD1, FZD2, FZD7, FZD8, GABBR1, GABRA2, GABRA4, GABRA5, GABRA6, GABRB3, GAD2, GAL3ST3, GALC, GALNT13, GALNT17, GALNT9, GALNTL6, GALR3, GAREM2, GARIN3, GAS1, GAS7, GATA3, GBX2, GCM2, GCSAM, GCSAML, GDAP1L1, GEM, GFI1, GFRA2, GGPS1, GHDC, GIMAP7, GJA3, GK2, GLB1L2, GLB1L3, GLI1, GLI3, GLT6D1, GMDS, GNA14, GNB4, GNE, GNG4, GOLGA8A, GPR132, GPR139, GPR143, GPR150, GPR158, GPR25, GPR26, GPR6, GPR83, GPR85, GPRASP1, GPRASP3, GPRC5C, GPRIN1, GPSM1, GPSM2, GPX4, GREM1, GRHL2, GRIA4, GRID2IP, GRIK4, GRIN1, GRIP1, GRM1, GRM3, GRM6, GRXCR1, GSC2, GSE1, GSG1L, GSN, GSTM2, GSX1, GUCA1A, GULP1, GZMA, H1-3, H2AC13, H2AC25, H2BC18, H2BC26, H3C12, H3C2, H3C8, H4C6, HACD4, HAPLN1, HAPLN4, HAS1, HAVCR2, HBD, HBE1, HBG1, HBG2, HBQ1, HCK, HCRTR2, HDAC4, HDAC7, HDAC9, HDGFL3, HECW1, HECW2, HENMT1, HEPACAM, HERPUD1, HGF, HIC1, HIF3A, HK1, HK3, HLA-DMB, HLA-DPB1, HLA-DQB2, HLA-DRA, HLA-F, HLA-G, HLF, HMCN1, HMGB2, HMGCLL1, HMX2, HMX3, HNRNPA1L2, HOATZ, HOPX, HOXA1, HOXA10, HOXA13, HOXA4, HOXA5, HOXA6, HOXA7, HOXA9, HOXB2, HOXB4, HOXC10, HOXC11, HOXC12, HOXC4, HOXD1, HOXD10, HOXD11, HOXD12, HOXD13, HOXD3, HOXD4, HOXD8, HOXD9, HPCA, HPCAL4, HRH3, HRNR, HS3ST2, HS3ST4, HS3ST5, HSPA12A, HSPA2, HSPA8, HSPG2, HTR1E, HTR2A, HTR5A, HTR6, HTR7, IDUA, IFITM1, IFT38, IFT46, IGDCC4, IGF1R, IGFBP7, IGFL1, IGLON5, IGSF11, IGSF22, IGSF9B, IHO1, IKZF1, IL12RB2, IL16, IL17D, IL17REL, IL18RAP, IL21R, IL22, IL2RG, IL6, IL7R, ILDR1, ILDR2, INA, INAFM1, INSC, INSM2, IRAG1, IRAK3, IRF4, IRS4, IRX1, IRX3, IRX4, IRX5, ISL2, ISLR2, ISYNA1, ITGA2, ITGA4, ITGA8, ITGAE, ITIH5, ITK, IVL, IZUMO2, JAK3, JPH4, KATNAL2, KBTBD2, KCNA1, KCNA3, KCNA7, KCNC1, KCNC2, KCNC3, KCNC4, KCNE4, KCNG1, KCNH2, KCNH3, KCNH4, KCNH7, KCNH8, KCNIP1, KCNIP4, KCNJ12, KCNK12, KCNK15, KCNK2, KCNK9, KCNQ1, KCNQ2, KCNQ3, KCNQ4, KCNQ5, KCNS1, KCNS2, KCNT1, KCTD1, KCTD8, KEL, KGD4, KHDC1, KIAA1549, KIAA1614, KIF17, KIF19, KIF5C, KIR2DL4, KIRREL3, KLF13, KLF14, KLF2, KLF8, KLHDC7B, KLHL3, KLK10, KLK11, KLK2, KLK3, KLK6, KLK9, KLRG2, KPRP, KRABD3, KRT1, KRT17, KRT26, KRT3, KRT32, KRT6C, KRT7, KRT84, KRT9, KRTAP11-1, KRTAP13-3, KRTAP13-4, KRTAP19-1, KRTAP21-1, KRTAP24-1, KRTAP25-1, KRTAP27-1, KRTAP4-1, KRTAP4-8, KRTAP9-2, KSR2, L1CAM, L1TD1, LAG3, LAIR1, LAIR2, LAMA2, LAMC2, LAPTM5, LAYN, LBX1, LCE1A, LCE1C, LCE1D, LCE1E, LCE2A, LCE2B, LCE2C, LCE3E, LCE6A, LCP1, LCP2, LDB2, LDHB, LDLRAD2, LDLRAD3, LELP1, LEMD1, LFNG, LGALS3, LHFPL2, LHFPL4, LHFPL6, LHX1, LHX2, LHX6, LHX8, LHX9, LIG4, LILRA1, LILRA2, LILRA3, LILRB1, LILRB4, LILRB5, LIMCH1, LIMD2, LIME1, LMAN1L, LMO2, LMO3, LMTK3, LONRF1, LOXHD1, LPAR2, LPAR3, LPAR5, LPXN, LRAT, LRATD1, LRATD2, LRCH3, LRIT2, LRP5, LRRC10B, LRRC20, LRRC32, LRRC34, LRRC43, LRRC71, LRRFIP1, LRRK1, LRRN1, LRRN2, LTK, LUC7L3, LY75, LY9, LYL1, LYPD5, LYVE1, M1AP, MAB21L4, MACROD1, MAD2L1, MAEA, MAFA, MAGEB6, MAGEE2, MAGI2, MAL2, MAN2B1, MAP1LC3B, MAP1LC3C, MAP4K4, MAP6, MAP6D1, MAP9, MAPK10, MAPK15, MARCHF1, MARCHF11, MARCHF4, MARCO, MAST1, MATK, MAZ, MB21D2, MBOAT2, MCEMP1, MCOLN2, MDGA1, ME3, MEF2C, MEGF11, MEGF6, MEIOB, MEIOC, MEIS3, MELTF, MEOX2, METAP1D, METTL24, MEX3B, MGA, MGARP, MGAT5B, MGRN1, MIA3, MID1, MIXL1, MLC1, MLF1, MLNR, MLXIP, MMP16, MMP9, MNDA, MOG, MPPED2, MPZ, MROH6, MRPS5, MS4A15, MS4A3, MS4A7, MST1R, MSX1, MT1E, MTHFD1L, MTHFD2, MTMR7, MTRFR, MUC12, MUC5B, MUC6, MUCL3, MX2, MXD3, MYADM, MYBPC1, MYCBPAP, MYF6, MYL1, MYL11, MYLK, MYO10, MYO15A, MYO15B, MYO16, MYO1D, MYO3A, MYO5C, MYOCD, MYOD1, MYOM2, MYT1L, N4BP3, NAA10, NAALADL1, NALF1, NANOS2, NAT1, NAV1, NAV3, NCKAP1L, NCOA6, NCR1, NDRG2, NDST1, NDUFAF6, NEBL, NEDD4L, NEDD9, NEFH, NEFM, NEIL3, NELL1, NES, NETO1, NETO2, NEUROD1, NEUROD6, NFASC, NFATC4, NFE2L3, NHERF2, NHLH1, NHSL3, NID1, NID2, NKAPL, NKX2-1, NKX2-4, NKX2-8, NKX3-2, NKX6-2, NLRP2, NLRP3, NLRP4, NLRP5, NLRP7, NMNAT2, NMUR2, NOL4, NOTCH4, NOTO, NOVA1, NOVA2, NPAS4, NPBWR1, NPR3, NPSR1, NPTX2, NPY, NPY1R, NR2E1, NRG1, NRG3, NRIP3, NRP2, NRSN2, NRXN2, NRXN3, NSD1, NSUN7, NTF3, NTM, NTN1, NTNG2, NTRK2, NTSR2, NUMA1, NWD2, NXNL2, NXPE3, NXPH1, NXPH3, NYAP2, NYX, OAZ1, OBP2A, OBSL1, OC90, OCA2, ODAD3, OLIG3, ONECUT1, OPA3, OPCML, OPN5, OPRK1, OPTC, OR10A3, OR10A4, OR10H2, OR10K2, OR10T2, OR10V1, OR10X1, OR10Z1, OR12D2, OR14C36, OR14J1, OR1C1, OR1L3, OR2AG1, OR2B11, OR2C3, OR2J3, OR2L13, OR2M2, OR2M3, OR2M7, OR2T2, OR2T33, OR2T4, OR2T6, OR2W1, OR2Y1, OR4A15, OR4A16, OR4C12, OR4C46, OR4D1, OR4D2, OR4K17, OR51A7, OR51B6, OR51F2, OR51G2, OR51L1, OR52E8, OR52L1, OR56A3, OR56B4, OR5A1, OR5H15, OR5T1, OR6C4, OR6N1, OR6P1, OR6Y1, OR7A17, OR7C1, OR7D4, OR8B12, OR8J3, OR8K1, OR8K5, OR9A4, OR9K2, OSBPL3, OSR1, OSR2, OTP, OTX1, OTX2, OVCH2, OVGP1, OVOL1, OXT, OXTR, P2RX2, P2RY1, P2RY10, P3H2, P4HA3, PABPC5, PACS2, PACSIN1, PAIP2, PAK1, PALD1, PAQR8, PARVG, PATE1, PATE3, PAX4, PAX6, PAX9, PBX4, PCDH17, PCDH8, PCDHB4, PCLO, PCP4, PCSK1, PCSK2, PCYOX1, PDE1A, PDE3A, PDE4D, PDE4DIP, PDGFD, PDLIM4, PDZD2, PDZD4, PDZRN4, PENK, PEX5L, PFKP, PGLYRP2, PGLYRP4, PGPEP1, PHACTR1, PHACTR3, PHC3, PHETA2, PHF21B, PHLDA1, PHLDA2, PHOX2A, PHOX2B, PIANP, PIF1, PIGV, PIK3CD, PIK3R5, PIK3R6, PIP, PIP4K2A, PISD, PITX1, PITX2, PITX3, PKD2L2, PKDREJ, PLA2G7, PLAAT5, PLCE1, PLD4, PLD5, PLEC, PLEKHH3, PLEKHO1, PLK1, PLLP, PLPP2, PLPP4, PLPPR3, PLPPR5, PLTP, PLVAP, PMEPA1, PNMA2, PODXL2, POLR1A, POPDC1, POPDC3, POSTN, POU3F1, POU3F3, POU3F4, POU4F1, POU4F2, POU6F2, PPDPFL, PPFIA3, PPP1R14A, PPP1R16B, PPP1R17, PPP1R36, PPP1R9B, PPP2R2B, PPP2R5C, PRDM13, PRDM14, PRDM15, PRDM16, PRDM2, PRDM6, PRDM7, PRDM8, PRELID3A, PREX2, PRIMA1, PRKAR1B, PRKCB, PRKCG, PRKCQ, PRKCZ, PRKG1, PRLHR, PRMT3, PRMT8, PROCA1, PROKR1, PROM1, PROP1, PRP4K, PRPH, PRRC2C, PRRT1, PRSS16, PRSS27, PRSS3, PRSS36, PRTG, PRTN3, PSEN2, PSMB2, PTCH1, PTCH2, PTF1A, PTGDR, PTGER2, PTGER4, PTGR3, PTGS2, PTH1R, PTH2R, PTPN18, PTPRD, PTPRN, PTPRN2, PTPRR, PTPRZ1, PTTG1, PVALB, PXDN, PYGM, PYGO1, PYHIN1, PYY, RAB11FIP4, RAB34, RAB38, RAB3D, RAD21L1, RADIL, RAET1G, RALYL, RAP1GAP2, RARA, RASA3, RASGEF1A, RASGEF1C, RASGRF2, RASL10A, RASL11B, RASL12, RASSF10, RAX, RBAK, RBFA, RBFOX1, RBFOX3, RBM20, RBP1, RCCD1, REC8, REEP4, REG3G, REM2, RERE, RGCC, RGMA, RGR, RGS10, RGS12, RGS17, RGS20, RGS22, RGS5, RGS6, RGS7, RGS9BP, RHCG, RHOC, RIMBP2, RIMKLA, RIMS1, RIMS2, RIN1, RIPPLY3, RNASE3, RNF135, RNF182, RNF212, RNF220, RNF39, RNH1, ROR2, RPH3A, RPL10A, RPLP1, RPP25, RPRM, RPS6KA2, RRM2, RSPH9, RSPO2, RTN2, RTN4RL1, RUNDC3A, RUNX1T1, RUNX2, RUNX3, RXRA, RYR1, RYR2, RYR3, S100A11, S100A7, S100A7A, S100A8, S1PR5, SAAL1, SALL3, SARM1, SATB2, SCARF2, SCD5, SCEL, SCGB1D1, SCGB1D4, SCGB2A2, SCGN, SCN10A, SCN1A, SCN3B, SCN4B, SCN5A, SCNN1G, SCP2, SCP2D1, SCRN1, SCRT1, SCRT2, SCUBE2, SCUBE3, SDHAF4, SDK1, SDR16C5, SECTM1, SEMA3G, SEMA4A, SEMA4B, SEPTIN5, SEPTIN9, SERPINA12, SERPINB7, SEZ6L2, SF3B3, SF3B6, SFRP2, SFRP4, SGCA, SGCG, SGIP1, SGK1, SGPP2, SH2B3, SH2D1A, SHANK2, SHC3, SHISA3, SHISA6, SHISA9, SHISAL2A, SHOX2, SHROOM4, SIAH3, SIGIRR, SIGLEC11, SIGLEC12, SIGLEC14, SIGLEC5, SIGLEC7, SIGLEC8, SIGLEC9, SIL1, SIM1, SIRPB1, SIRPB2, SIX1, SIX2, SIX3, SIX4, SIX6, SKAP2, SKI, SKOR1, SLC10A4, SLC11A1, SLC12A5, SLC13A5, SLC16A1, SLC17A7, SLC1A5, SLC22A16, SLC25A36, SLC25A39, SLC26A5, SLC26A9, SLC2A14, SLC2A5, SLC30A8, SLC35D3, SLC35F1, SLC35G2, SLC36A2, SLC38A10, SLC39A12, SLC6A14, SLC6A15, SLC6A20, SLC6A3, SLC6A7, SLC7A14, SLC8A1, SLC8A2, SLC8A3, SLC9A2, SLC9A9, SLITRK3, SLITRK5, SLX4IP, SMOC2, SMPD3, SNAP91, SNCA, SNRPE, SNRPF, SNTG2, SNX31, SNX32, SOCS2, SOCS5, SORCS2, SORCS3, SOX1, SOX11, SOX17, SOX3, SOX30, SOX8, SP8, SP9, SPACA3, SPACA6, SPAG6, SPANXN1, SPANXN2, SPANXN5, SPART, SPATA6, SPATS1, SPATS2L, SPDYA, SPEG, SPHK2, SPINT2, SPMIP8, SPN, SPNS3, SPOCK1, SPOCK2, SPON1, SPRED3, SPRR1A, SPRR1B, SPRR2A, SPRR2B, SPRR2D, SPRR2E, SPRR2F, SPRR2G, SPRR3, SPRR4, SPTA1, SPTBN4, SPTBN5, SRD5A2, SRF, SRI, SSBP2, SST, ST8SIA1, ST8SIA3, ST8SIA6, STAC2, STEAP4, STK32B, STK33, STMN3, STOML3, STRIP1, STX2, STXBP5L, SUN1, SUPT16H, SUSD4, SVOPL, SWSAP1, SYBU, SYCP2L, SYN1, SYN2, SYNDIG1L, SYNGR3, SYNM, SYNPO2L, SYNPR, SYT6, SYT7, TAB2, TAC1, TACC1, TACC2, TACSTD2, TAF3, TAFA1, TAFA2, TAFA4, TAGAP, TAGLN2, TAMALIN, TBC1D10A, TBC1D9, TBCD, TBPL2, TBR1, TBX1, TBX15, TBX18, TBX2, TBX20, TBX21, TBX4, TBXT, TCEAL6, TCERG1L, TCF4, TCHH, TCN1, TDRD5, TENM4, TESPA1, TET1, TFAP2A, TFAP2B, TFEC, TFR2, TGFB1I1, TGFB2, TGIF2LX, TGOLN2, THAP4, THBD, THBS4, THSD4, THSD7B, THY1, TIMP2, TLX1, TLX2, TLX3, TM6SF1, TM9SF4, TMC4, TMEM108, TMEM121B, TMEM130, TMEM132B, TMEM132C, TMEM132D, TMEM132E, TMEM145, TMEM229A, TMEM240, TMEM25, TMEM71, TMIE, TMTC1, TMTC2, TNFRSF10C, TNFSF15, TNIK, TNIP2, TNN, TNNI3K, TNNT2, TNNT3, TNR, TNRC6B, TNS1, TNS3, TNXB, TOX2, TP73, TPO, TPPP, TPST1, TRAT1, TREM1, TRH, TRIB2, TRIL, TRIM10, TRIM17, TRIM2, TRIM4, TRIM54, TRIM58, TRIM59, TRIM64B, TRIM67, TRIM71, TRIM72, TRIM9, TRIML1, TRPC7, TRPM1, TSC22D1, TSLP, TSNARE1, TSPAN10, TSPAN18, TSPAN9, TSPYL5, TTBK1, TTC28, TTC39C, TTLL10, TTYH3, TUBB, TUBB2B, TULP1, TWIST1, TXNRD1, TYR, U2AF1, UBD, UBE2C, UBE2V2, UBXN11, UCHL1, UCP1, UCP2, ULBP1, UNC13C, UNC5D, UNKL, USH2A, USP2, USP26, USP29, USP44, UTF1, UTP23, VANGL2, VASH2, VAV1, VAV3, VAX1, VAX2, VENTX, VGF, VGLL2, VILL, VIM, VIPR2, VPREB1, VPS13D, VPS35L, VPS37B, VPS37C, VSTM2A, VWA3B, VWA5B1, VWC2, VWC2L, WBP1L, WDR49, WFDC1, WIF1, WIPF3, WNK2, WNT16, WNT2, WNT2B, WNT3, WNT3A, WNT7A, WNT9B, WRAP73, WSCD2, WTIP, XKR4, XKR6, XYLT1, YBEY, ZAR1, ZBTB8B, ZC3H12D, ZC3H4, ZC3HAV1L, ZCWPW1, ZDBF2, ZFP28, ZFP3, ZFP64, ZFPM1, ZFPM2, ZFR2, ZIC1, ZIC2, ZIC3, ZIC4, ZIC5, ZIK1, ZKSCAN7, ZMAT4, ZNF132, ZNF135, ZNF141, ZNF148, ZNF154, ZNF177, ZNF217, ZNF232, ZNF233, ZNF280B, ZNF283, ZNF365, ZNF425, ZNF43, ZNF454, ZNF471, ZNF483, ZNF502, ZNF518B, ZNF521, ZNF532, ZNF536, ZNF549, ZNF560, ZNF577, ZNF578, ZNF648, ZNF660, ZNF667, ZNF695, ZNF704, ZNF716, ZNF783, ZNF814, ZNF831, ZNF835, ZNF875, ZNF880, ZNRF2, ZPBP, ZSCAN1, ZSCAN18, ZSCAN23, ZSCAN30

Column: FEB4-8-1093.nxml--Gene
Caption: DMRs on CGI level, 30 DEGs with DMRs on CGI level were obtained (Table **2**)  Details of 30 DEGs with DMRs on CGI levelZIC4ZIC5FGF19CTHRC1KCNK9IRX3DLX5TLX1HOXD9HOXA10B4GALNT1VASH2HOXD8DUOX1KCNK12HOXA11HOXA11ASEMX1HOXD4ZIC2ALX3APC2OTX1ZNF695NKX3‐2GPC2C2orf39SCRT1SIX2ENTPD3
Genes (28): ALX3, APC2, B4GALNT1, CTHRC1, DLX5, DRC1, DUOX1, EMX1, ENTPD3, FGF19, GPC2, HOXA10, HOXA11, HOXD4, HOXD8, HOXD9, IRX3, KCNK12, KCNK9, OTX1, SCRT1, SIX2, TLX1, VASH2, ZIC2, ZIC4, ZIC5, ZNF695
